Paper: PMC9365139
Source: Rummagene, which extracts columns of genes from supplementary tables. Genes are given as human symbols even where the study used another organism, and not in the table's order.

Column: pone.0272769.s006.csv--GeneSymbol
Caption: coding, of which 116 were upregulated and 24 were downregulated (Fig 5A and 5B, **S6 Table**)  List of DEG between hyperoxia-exposed A549 cells treated with ATRA and ethanol-treated controls.A549 cells were exposed to hyperoxia in the presence or absence of ATRA, as described in Materials and Methods. RNA was isolated and sequenced, followed by analysis of the differentially expressed genes with DESeq2.(CSV)  Click here for additional data file
Genes (697): AARS1, ABCA12, ABCC1, ABCC2, ABCG2, ABL2, ABTB3, ACSL3, ACTN4, ADA, ADAMTS7, ADAR, ADM, AFF4, AGFG1, AGFG2, AHCYL1, AHNAK, AK1, AKAP12, AKR1B1, AKR1B10, AKR1C1, AKR1C3, ALDH1A1, ALDH1A3, ALDH2, ALDH3B1, ALDH4A1, ALDH5A1, ALDOA, AMBRA1, AMIGO2, ANGPTL4, ANK1, ANXA11, ANXA2, ANXA4, ARAP1, ARFGEF3, ARHGEF3, ARPC1B, ARSA, ASAH1, ASCC3, ASL, ASPH, ATF5, ATOH8, ATP2B1, ATP5MJ, AVL9, BASP1, BBLN, BCAM, BCL2L2, BCL3, BCLAF1, BHLHE40, BIRC3, BLCAP, BMAL2, BRD2, BTBD2, BTG2, C1R, C1RL, C1S, C3, C8orf33, CA8, CALM2, CALM3, CALR, CALU, CAMSAP2, CAPN1, CAPN5, CARD10, CASTOR2, CAVIN2, CCDC47, CCDC80, CCDC85B, CCDC86, CCN5, CCND1, CCND3, CCNH, CCT2, CD151, CD38, CD44, CD55, CDH1, CDH2, CDIP1, CDK12, CDK6, CDS2, CEACAM1, CEACAM6, CELSR2, CEP350, CERS2, CES1, CHAC1, CHD1, CHD2, CHMP4B, CHP1, CIC, CLCN5, CLCN7, CLDN1, CLMN, CLTC, CLVS1, CMIP, CMTR2, CNTN1, CNTNAP3, COL4A2, COL4A6, CORO1B, CORO1C, COTL1, COX10, CPEB2, CPSF1, CREM, CRIM1, CRIP1, CRIP2, CRK, CSF1, CSNK1G2, CTNND1, CTPS1, CTSA, CTSB, CTSD, CTSF, CTSH, CTSL, CUL3, CXCL5, CYB5B, CYBA, CYCS, CYFIP2, CYP24A1, CYP26B1, CYP2S1, DCAF11, DDIT4, DDR1, DDX21, DDX3X, DHCR24, DHRS3, DIO2, DLC1, DNAJB1, DOCK4, DOCK5, DPH3, DPP7, DPYSL4, DRAM1, DSTN, DYNC1H1, DYNC2I2, ECT2, EDN1, EEF1A1, EEIG1, EFCAB14, EFR3B, EGFR, EGLN2, EHD1, EIF1, EIF2S1, EIF3D, EIF4A1, EIF4A2, EIF4EBP1, EIF4EBP2, EIF5, EIF5A, EIF5B, EIF6, ELF3, ENAH, ENC1, ENO1, EPB41L1, EPB41L2, EPDR1, EPHA2, EPS8L2, ERBB2, EREG, ERGIC1, ERRFI1, ESF1, ETS2, ETV6, EVA1C, F11R, F5, FADS2, FARSB, FASN, FAT1, FAT3, FDXR, FGD6, FGFR1, FHL2, FLG, FLOT2, FMNL2, FOSL1, FRMD3, FRMD6, FSTL1, FTH1, FTL, FUCA1, G6PC3, GAA, GALM, GALNT1, GALNT12, GALNT13, GAMT, GAPDH, GCFC2, GDF15, GDPD5, GEM, GIPC1, GIT1, GJA1, GLMP, GLS, GMCL1, GNL3L, GNPTAB, GNS, GOLM1, GPATCH8, GPRC5A, GPRC5B, GPRIN3, GPX2, GRIP2, GRN, GSN, GSTP1, GTF3C3, HAPLN3, HAPSTR1, HCFC1R1, HCN2, HEATR5A, HERC4, HIVEP2, HLA-C, HMGA2, HNRNPA2B1, HNRNPC, HNRNPU, HPS5, HSPA9, HSPB1, ID1, IDH1, IDS, IER3, IER5L, IFFO2, IGF2, IGFBP3, IGFBP6, IGFBP7, IGFL2, IL6ST, INS-IGF2, INTS1, INTS13, INTS6, IPO5, IPO7, IRS1, ISLR, ITGB4, ITGB5, ITM2C, ITPK1, JAG1, JDP2, JOSD1, JUN, JUP, KANSL3, KCNQ3, KIAA1549L, KIF3C, KITLG, KLF6, KPNB1, KRT18, KRT19, KRT7, KRT8, KRT80, KYNU, LAMA3, LAMC2, LAMP1, LBH, LDHA, LDHB, LGALS3BP, LGMN, LHFPL2, LIMK1, LITAF, LMCD1, LOC112694756, LOXL2, LPIN1, LRP1, LRP10, LRP5, LTBP1, LTBP3, LXN, LYNX1, MACF1, MAGED1, MALL, MAN2A1, MAN2B1, MANSC1, MAP2K6, MAP3K2, MAP3K20, MAP3K9, MAP7D1, MATN2, MBOAT7, MBTPS1, MCMDC2, MED1, MED13, MED25, MEGF8, MELTF, MEPCE, MFGE8, MFSD11, MGRN1, MGST1, MGST2, MID1, MKLN1, MKNK2, MLEC, MLPH, MMACHC, MMP24, MMP24OS, MMP7, MPRIP, MPST, MSANTD3-TMEFF1, MSN, MTCL1, MTUS1, MUC5AC, MVB12A, MXD1, MYADM, MYC, MYD88, MYEOV, MYO18A, MYOF, MYRF, NADSYN1, NAMPT, NAV3, NBEAL2, NCEH1, NCLN, NCOR2, NDST1, NECTIN2, NEDD4, NEDD9, NFKB2, NHLRC2, NHSL3, NINJ1, NOLC1, NOP16, NOTCH3, NPAS2, NPM1, NR1D1, NRG1, NRIP1, NRP1, NRP2, NTN1, NUCLEOLIN, NUP210, NUPR1, NXN, ODC1, OSGIN1, OSGIN2, OSMR, PA2G4, PABIR2, PACS2, PAFAH1B1, PALM2AKAP2, PAPLN, PAPSS2, PAQR5, PARP14, PARP2, PBX1, PBXIP1, PC, PCDH1, PCK2, PCM1, PCNX3, PDLIM1, PDLIM5, PDXK, PEA15, PER1, PFKFB3, PFN1, PFN2, PGAP6, PHGDH, PHKB, PHLDA2, PICALM, PINK1, PITPNM1, PKDCC, PKM, PLA2G4A, PLA2G4C, PLCD3, PLD3, PLEKHA7, PLEKHG6, PLOD2, PLXNB2, PLXNB3, PLXND1, PNKD, PNPO, PODXL, POLK, PPP1R10, PRAG1, PRDX1, PRKCA, PRMT2IP, PRPF3, PRPF4, PSAP, PSAT1, PSMD11, PSME1, PTGES, PTGIR, PTGR1, PTGS2, PTK2B, PTPN12, PTPN14, PTPN6, PTPRJ, PTPRS, PTPRU, QKI, RAB10, RAB11FIP1, RAB27B, RAB3B, RABGGTA, RALGDS, RAN, RARB, RASAL2, RETSAT, RFNG, RFX5, RHCG, RHOF, RICTOR, RIN3, RIPK4, RNF38, RNPEPL1, RPH3AL, RPL23A, RPL36A, RPL41, RPS29, RRAGC, RSL1D1, RSPO3, RSPRY1, RTEL1, S100A10, S100A4, S100A6, SACK1H, SACS, SAMD4A, SAP30BP, SCD, SDC1, SDC3, SEC23B, SEC62, SELENOI, SELENON, SEMA3B, SEMA3C, SEPTIN9, SERINC2, SERPINB1, SERPINE1, SERTAD2, SFN, SFRP4, SH2D5, SH3RF1, SHC1, SHROOM3, SIPA1L3, SIRT1, SLC1A4, SLC23A2, SLC25A23, SLC26A2, SLC27A2, SLC29A3, SLC35F6, SLC38A2, SLC39A14, SLC41A3, SLC44A2, SLC48A1, SLC4A11, SLC52A1, SLC6A6, SLC6A9, SLC7A11, SLC7A5, SLX4IP, SMAD3, SMARCD2, SNAPC3, SNRNP25, SOCS3, SORL1, SOX4, SOX9, SPAG9, SPATA20, SPATS2L, SPIRE1, SPTB, SQOR, SQSTM1, SREBF1, SRP72, SRPX, SRSF1, SRXN1, STAG3, STAMBPL1, STC2, STRA6, STRAP, STS, SULF2, SUPT16H, SYNCRIP, SYNE1, TAX1BP3, TBC1D1, TBC1D2, TBC1D9, TBC1D9B, TBCA, TCIRG1, TCTN3, TFE3, TFPI, TFPI2, TFPT, TFRC, TGFB2, TGFBI, TGM2, TIGIT, TIMP2, TKT, TLE4, TM4SF1, TM7SF3, TMCO6, TMEM106B, TMEM120B, TMEM156, TMEM265, TMSB10, TNFAIP2, TNFRSF10D, TNFRSF12A, TNFRSF1A, TNPO1, TNRC18, TNS3, TNS4, TOMM40, TP53, TP53I11, TP53I3, TP53INP1, TPM1, TPM4, TPP1, TRIM47, TRIOBP, TRNP1, TSC22D1, TSKU, TSPAN14, TTYH3, TUBA1C, TWF2, TXN, TXNRD1, TYK2, UBASH3B, UBE2D2, UBE2L6, UBE3A, UBR5, UFM1, UNC93B1, USP32, UTRN, VAMP8, VEGFA, VGLL3, VIM, VLDLR, VPS13D, VSIR, VTN, WASHC4, WNT7B, WWC1, XPR1, YBX3, YWHAG, YWHAZ, ZBTB40, ZFP36L2, ZMIZ1, ZMIZ2, ZNF146, ZNF260, ZNF335, ZNF385A, ZNF488, ZNF618, ZNF770, ZNRF1
